Paper: PMC10806268 (part 109 of 167)
Source: Rummagene, which extracts columns of genes from supplementary tables. Genes are given as human symbols even where the study used another organism, and not in the table's order.

Column: mmc5.xlsx-h_all_v2022_1_Hs_symbols-Unnamed_405
Genes (467): AATF, ABCC8, ABL2, ACER2, ACKR3, ACSL3, ACTG1, ACTL6A, ACVR2B, ADAM9, ADCK1, ADGRG6, ADNP, AGAP9, AIP, AKT1, ALOX5, AMACR, AMFR, AMIGO3, ANK3, ANKRD27, APC, APH1A, APH1B, APOBEC3B, APPL2, AQP1, AQP11, ARB2A, ARHGAP44, ARNT, ARV1, ASIC4, ASPM, ATG9A, ATP11B, ATP6V1C2, AVL9, BACE1, BBS4, BCL3, BDKRB2, BDNF, BICDL1, BLM, BLOC1S3, BMAL1, BMP2, BOK, BRCA2, BRINP2, BRPF3, BTG2, C17orf75, CAB39, CABP5, CADM2, CARHSP1, CASK, CASP9, CATSPER4, CCN4, CCND3, CCR2, CD28, CD2AP, CD81, CD84, CD86, CDC20, CDK8, CDKL5, CDKN2B, CDY2A, CELF4, CENATAC, CEP290, CEP41, CFAP97, CFHR2, CHCHD2, CHD8, CHMP2A, CHMP5, CIAO1, CLDN1, CNOT6L, CNTNAP4, COPG2, CPAMD8, CPEB3, CRTC1, CUL2, CXCL12, CXCL16, DAZ4, DDR2, DDX41, DGKD, DNAJB13, DND1, DOCK10, DOK3, DOK4, DYRK1B, EMILIN2, ENPP3, EPAS1, EPN1, ESYT3, EXOSC7, EZH2, FABP4, FAM161A, FAP, FBXL12, FBXW11, FIGLA, FKBP8, FLT1, FNIP1, FOSB, FOXC1, FOXL1, FOXO1, FOXO3, G3BP2, GAB2, GABRA5, GABRR2, GAS7, GBF1, GCGR, GFAP, GIP, GNAO1, GNAQ, GNG10, GPHRA, GPR161, GPR21, GPX1, GRIK4, GRIP2, GRM8, GRP, GTPBP1, GYS1, H4C5, HDAC1, HEATR5B, HEXB, HFE, HK1, HLA-DMA, HLA-DQB2, HOXA1, HOXD9, HPRT1, HRH2, HSP90AB1, HTR2A, HTR2B, ICE1, IDO1, IFI6, IFNA13, IFNA16, IFNL1, IGFBP5, IGFBP6, IGLL1, IL10, IL15, IL17A, IL2, IL27RA, IL4, IL6, INHBB, IRAK1, IRGM, IRS2, ITGA5, ITGB3, ITGB4, ITM2A, JARID2, JMJD6, KCNA2, KCNH5, KCNK18, KCNK9, KCNN1, KCTD13, KDM6B, KEL, KIT, KLF15, KLHL10, KMT5B, KRT18, KRT33B, KRT6A, KRT73, LALBA, LCN2, LDLRAP1, LGALS3, LHFPL4, LOXL3, LPAR3, LPIN1, LPL, LRRN3, LRRTM2, LSM5, LYG2, LYN, MAGEA6, MAP2K1, MAPK8IP3, MARK4, MAVS, MECP2, MED10, MEF2C, MGRN1, MINK1, MKRN2, MMP12, MMS19, MOB4, MON1A, MOV10, MRPL27, MTMR2, MTSS2, MYCBP2, MYH10, MYH9, MYL1, MYL5, MYLIP, MYO10, NCF1, NCK2, NDUFA8, NEU1, NF1, NIN, NKAP, NKD2, NKX2-1, NLGN2, NLGN4X, NME1, NMRK1, NOG, NOP14, NOS1, NPHS1, NR2F2, NR4A1, NRIP1, NSMF, NTNG2, NTRK2, OARD1, OPHN1, OPRD1, OR10H2, OR13G1, OR2AG1, OR2B3, OR4A15, OR4C5, OR5D18, OR6K3, OR9G9, ORAI1, OSBPL11, P2RY11, PADI4, PAK1, PAX9, PCDHGA3, PDE3B, PDE4B, PDLIM4, PDSS1, PEX26, PFKFB3, PIAS4, PICALM, PIGH, PIGT, PIK3CG, PIK3R1, PKD2, PLA2G10, PLD1, PLXNB1, PMP22, PNP, PNPLA2, POFUT2, POLG, POLR2J2, POLR2K, PON3, POU4F2, PPAN, PPARA, PPFIA2, PPP1R10, PPP1R12B, PPP1R9B, PRDM1, PRKAA2, PRKAB2, PRKRA, PROX2, PRR7, PSEN1, PSG9, PSMC3, PTPN23, PTPRZ1, QSOX1, RAB8A, RALA, RANBP1, RAP1A, RASA3, RASGRF1, RB1, RBBP4, RBFA, RBL2, RBM27, RBPMS2, RHOQ, RING1, RIPK2, RNF138, RNF2, RNF6, RNFT1, RORA, RPL22, RPL27, RPS6KB1, RSPH1, RYK, S1PR2, SART3, SCN5A, SCPEP1, SEC14L1, SECISBP2, SEMA3B, SESTD1, SETDB2, SFXN5, SH3RF3, SHH, SHTN1, SLC12A2, SLC13A5, SLC22A17, SLC22A6, SLC24A1, SLC24A3, SLC30A1, SLC39A1, SLC5A6, SMAD1, SMARCB1, SMARCD3, SMPD3, SND1, SNX6, SOS2, SPCS1, SPHK2, SPINK1, SPINT2, SRPX2, ST6GALNAC6, STAC3, STAT2, STAT5B, STOX1, SUMO2, SYNE2, SYT5, SYTL5, TBC1D1, TBK1, TBXA2R, TCTN3, TERT, TFIP11, TGFA, TGFB3, TGM2, TIMP3, TMEM119, TMEM165, TNF, TOMM5, TRAK2, TRAM1, TRAPPC2L, TREM1, TRH, TRIM17, TRIM41, TRIM42, TRIM51, TRIM52, TRMT5, TSC1, TSEN34, TTLL12, TTPA, TUBA1C, TUBB8, TUBD1, TUT1, TWIST1, TYMS, UBB, UCN, UCP2, UGT1A8, ULBP3, ULK1, UMODL1, UNC13A, UQCRQ, USP14, USP33, USP7, VAMP2, VAMP3, VASP, VAV1, VEGFA, VPS16, WASF1, WASL, WIPF1, WNK3, WNT10B, WNT7A, WNT7B, WWTR1, XIAP, ZAP70, ZBTB16, ZFPM2, ZNF281, ZNF324, ZNF683

Column: mmc5.xlsx-h_all_v2022_1_Hs_symbols-Unnamed_406
Genes (478): AACS, ABI3, ABL1, ACD, ACSBG1, ACSL1, ACSL4, ACSM3, ACTA2, ACTN1, ACTN3, ACVR1, ADIPOQ, ADTRP, AGRN, AIRE, ALDH1A3, ALOX12B, AMOTL2, APCS, APEX1, APOA1, APOA4, APOC1, AQP10, ARC, AREG, ARFGAP2, ARG1, ARHGAP9, ARHGDIA, ARL2, ASL, ATAD5, ATG5, ATP1A2, ATP6V1D, BACE1, BBC3, BBS4, BDNF, BICD2, BKGD, BMAL2, BMP10, BRCA1, CABP1, CACNA1I, CACNB2, CADM1, CALY, CAMK1D, CAPRIN1, CARD11, CAST, CAT, CATSPER3, CBL, CCL19, CCN1, CD80, CDC20, CDC23, CDH20, CDK12, CDKN2A, CENPC, CENPK, CEP295, CHMP1A, CHST2, CLDN9, CLIC4, CNOT1, COPS4, CORO1C, COX16, CPNE5, CPSF7, CTU2, CUEDC2, CUL1, CXCL10, CYP4F2, DDA1, DDR2, DDX56, DHTKD1, DNAAF11, DNAJB11, DOP1A, DRC1, DTNBP1, DYNC1I1, ENAH, ENC1, ERCC3, EVA1A, EXOSC10, EXOSC5, FANCA, FARP2, FAS, FASLG, FBLN1, FBXO33, FBXO7, FLT3, FMNL1, FMO3, FOLR1, FOXD1, FOXE3, FOXO3, FPR1, FRG1, FUS, FUZ, G6PD, GABRB1, GAD2, GALNT10, GBP7, GCK, GET3, GFER, GHSR, GJA1, GK, GNAQ, GNAT1, GPC3, GPD1L, GPR18, GPRC5B, GPX1, GRB2, GRIK5, GRM7, GRPR, GSTM2, GTSE1, GUF1, GYS2, H2AC8, HAMP, HAVCR2, HDAC10, HDAC2, HEBP2, HEY1, HGF, HHATL, HK2, HLA-DMB, HLA-DRA, HMGB1, HNRNPU, HOXA5, HOXB8, HOXD10, HSPA8, HSPB1, HSPBP1, IFNA1, IFNA14, IFNA17, IFNG, IGFBP5, IL10, IL12A, IL17A, IL25, IL4I1, IL4R, IL7R, ILRUN, INHA, INO80E, INPP1, INSM1, IRAK1, IRAK4, ISG15, ITGA6, ITGB5, ITGB6, ITPKB, ITSN2, JAM2, JMJD6, KANK1, KCNA1, KCNA5, KCNAB3, KCNE2, KCNF1, KCNN2, KCNQ5, KCNS3, KDM5D, KIAA1217, KIF1A, KIF23, KLF4, KLK1, KMO, KREMEN1, KRT34, LACRT, LAG3, LAT, LBP, LETM1, LGALS14, LMLN, LMO4, LOXL3, LRP6, LRRFIP1, LSM3, LYN, LYZ, MAGEA8, MAP2K2, MAP3K13, MAP3K4, MAP3K7, MAPK8IP2, MAPKAP1, MBD5, MEF2A, MEF2C, MEN1, MET, METTL16, MIS12, MLST8, MRPL35, MRPL49, MRPS18B, MRS2, MSC, MTCH1, MTRF1, MYH10, MYL2, MYL6, MYLK, MYOC, NAIP, NANOGP8, NAT10, NCAM1, NCSTN, NDFIP1, NDNF, NDUFA9, NECAB2, NFKBIE, NICN1, NIN, NLGN4Y, NLRC5, NLRP1, NODAL, NPPA, NPY, NR0B2, NR1H2, NR3C1, NSRP1, OAS1, OC90, OPRM1, OR10H1, OR10H5, OR10J4, OR10T2, OR10W1, OR2J1, OR4C16, OTP, OVOL1, PABPN1, PACS1, PAK1, PARK7, PAX8, PBX1, PCDHGA2, PDE4DIP, PDK4, PDLIM7, PFKFB4, PI4KA, PICK1, PID1, PITX3, PKLR, PKP2, PLA2G15, PLAAT4, PLEC, PLEK2, PLEKHG2, PLXNB2, POLR2A, POR, POTEI, PPARD, PRAME, PRDM15, PRKAA1, PRKACA, PRKAG2, PSEN2, PSMA7, PSMD12, PTAFR, PTH1R, PTK7, PTPN6, PTX3, PYDC1, QRFP, RAB11A, RAB13, RAB14, RAB17, RAB3A, RACGAP1, RAD21L1, RAP2C, RAPSN, RARA, RASGRF2, RBM24, RBMY1B, RBP4, RECQL, REEP1, RELA, REN, RETREG2, REV1, RFTN1, RFWD3, RGS12, RGS17, RHBDD1, RHOA, RIOK3, RIPK1, RIPOR2, RNF144B, RNF43, RNFT1, RORA, RORC, RPL7A, RPS6, RPS6KA6, RPS6KB2, RREB1, RRS1, S100A6, SALL1, SARM1, SEC61G, SENP7, SETD1A, SETSIP, SETX, SHANK3, SIN3A, SIRT1, SKIC2, SLC12A4, SLC17A8, SLC22A8, SLC25A37, SLC26A11, SLC27A3, SLC40A1, SLC6A9, SLC7A10, SLITRK5, SMAD2, SMARCC1, SMARCE1, SNCA, SOCS7, SOX13, SOX4, SOX8, SPAG6, SPOPL, SRI, SRRT, STAT3, STAT6, STC2, STING1, STRA8, STX7, SULT1E1, SVIL, SYNPO2L, SYT16, SYT4, TAFA2, TAOK2, TAS2R3, TFAP4, TGFA, TGFB1, TGIF2, THOC1, THOC2, THY1, TIMM29, TIMP4, TLE1, TLR2, TLX2, TMIGD1, TMPRSS3, TNC, TNFRSF14, TNFRSF4, TNFSF4, TNN, TP53, TRAF6, TRIM35, TRIM52, TRMT9B, TRPC4, TSHB, TSSK2, TUBA4B, TUBG2, TWF1, UBE2B, UBE2Q1, UGT1A7, ULK1, UMODL1, USP29, USP6, VAMP7, VAPB, VAV2, VAX2, VCL, VDAC1, VPS25, VTI1A, WASHC2C, WDR1, WDR43, WDR48, WHRN, WNT11, WNT3, WNT3A, XRN1, YES1, YWHAG, ZBTB16, ZBTB17, ZDHHC17, ZFYVE9, ZNF335, ZNF423, ZNF449, ZNF692

Column: mmc5.xlsx-h_all_v2022_1_Hs_symbols-Unnamed_407
Genes (475): A1CF, ABCE1, ABL1, ABR, ACACA, ACOT9, ACP2, ADIPOQ, AKR1C3, ALK, ANAPC11, ANGPTL3, ANKS1B, ANPEP, ANTKMT, ANXA1, AP3B1, APOBEC1, ARHGEF16, ARID1A, ARL6, ARRB1, ARRB2, ASMT, ATP13A2, ATP1B2, ATP2A2, ATP6V0A1, ATP6V0D2, ATP6V1C2, ATP6V1D, BAK1, BANF1, BCAS3, BEGAIN, BICD1, BIRC2, BIRC5, BLK, BMP1, BMP3, BNIP3, CACNA1H, CACTIN, CACYBP, CAMK2B, CAND2, CASK, CASP1, CAV1, CBLB, CCDC88A, CCN1, CCND1, CCR2, CD28, CD2AP, CD36, CD4, CD40LG, CD86, CDC42, CDC73, CDH23, CDKL3, CDY2B, CEP78, CLASP2, CNNM4, CNOT6, COBL, COPG2, CORO1B, COX5A, CPA4, CRADD, CRIPTO, CSF1, CTNNAL1, CYB5R2, CYFIP1, CYP4F2, CYTH3, DCLRE1C, DDRGK1, DECR1, DEGS1, DGAT1, DNAJA3, DNER, DNM3, DOCK5, DSTYK, DTL, DUS3L, EDEM3, EHBP1, EMC10, ENOSF1, EP400, EQTN, ERCC6, ESAM, EZR, FAH, FANCD2, FBN2, FIGNL1, FKTN, FLOT2, FLT1, FLT3, FMO4, FNDC3A, FOSB, FOXJ1, FOXP1, FPR2, FRS2, FTO, FYN, FYTTD1, FZD5, FZD9, GABRG1, GCM2, GFRAL, GGT1, GHRL, GID4, GNAS, GNG3, GPLD1, GPR171, GPR27, GPR68, GREM1, GRID2, GRIN1, GRIPAP1, GRN, GSK3A, GZMB, H4C4, HAVCR2, HDAC4, HES1, HES5, HEY2, HFE, HGF, HGS, HHEX, HLA-DOA, HLA-DRB1, HMOX2, HOOK3, HOXA1, HOXA2, HOXA7, HOXD1, HOXD12, HPX, HRG, HTR2A, HYAL1, IARS1, IDE, IFI16, IFNA16, IFNA2, IFNA21, IKBKE, IL10, IL12B, IL18, IL1A, IL4, IL5, ILK, INHBA, INS, INSIG1, IQCB1, IRS1, IRS2, ISL1, ITGB6, ITM2B, ITPR1, ITSN2, IZUMO1, JAK2, KANK1, KANK2, KAT2A, KCNC1, KCNE5, KCNJ10, KCNN3, KCNN4, KCTD13, KISS1, KIT, KLF11, KLK2, KPNA7, KRT18, KRT35, LAMP1, LCN2, LEF1, LEPROTL1, LGALS3, LHCGR, LIMD1, LIPG, LMTK2, LPIN1, LTA, LTBP4, LYG2, M6PR, MACROH2A1, MAFB, MAGEA9, MAP1LC3C, MAP2K3, MAP3K5, MARF1, MCL1, MED1, MET, METTL14, MLH1, MOCOS, MOSPD3, MPV17L, MRM1, MRPL37, MRPL42, MRPS27, MYH2, MYL6, MYO1C, NCAPG, NCK1, NDUFA10, NDUFA7, NEK9, NFE2L1, NOP58, NOS3, NPNT, NPSR1, NPTN, NPY5R, NR4A3, NUCKS1, NUP37, OAS2, OC90, ODAD1, OR11L1, OR2B3, OR2J3, OR52N1, OR5D13, OTX2, PACSIN3, PAFAH1B1, PALM, PAN2, PANK1, PARP10, PATZ1, PAX2, PAXIP1, PBX2, PBX4, PCDHGA1, PCGF6, PCSK9, PDE4C, PDE4D, PDGFA, PDXDC1, PEG10, PER1, PHF23, PI4KB, PIEZO1, PIK3R1, PIK3R4, PINK1, PKP2, PLA2G1B, PLA2G3, PLCL2, PLET1, PLXDC1, PLXNB3, POLR2B, POLR2G, POLR3K, POMGNT1, POTEJ, POU2F3, PPP1R12A, PPP1R15A, PPP1R16B, PPP2R5B, PRDM11, PRKAA1, PRKAA2, PRKAG1, PRKCB, PRKCQ, PRMT7, PROX1, PRR16, PTBP1, PTEN, PTGS2, PTK2B, PTPN2, PTPRO, PZP, RAB38, RAB3B, RAB6B, RAB7A, RAB8A, RAD21, RAD54L, RAMP2, RANGAP1, RAP2A, RARB, RASAL1, RBBP6, RBMXL2, RBPJ, RELN, RENBP, REST, RGS17, RGS18, RGS9BP, RHBDD2, RHPN2, RIOK3, RNF112, RNF217, RNF8, RNFT2, ROM1, ROR1, RORC, RRP12, RUSC1, RYK, S100A8, S100B, SAMD4A, SAPCD2, SCARB1, SCGB2A1, SDC1, SDHA, SEC22A, SELENOK, SEMA4G, SEMA6A, SEMA7A, SEPTIN11, SERPINA10, SHANK3, SHPK, SIAH2, SIK3, SIN3A, SLA2, SLC12A5, SLC14A1, SLC16A12, SLC25A41, SLC4A1, SLC4A8, SLC7A11, SLC8A1, SLIT2, SLITRK6, SMAD3, SNAP23, SNX25, SOCS3, SORT1, SOX12, SOX9, SPDEF, SPEM1, STAC3, STAT4, STC1, STIL, STK24, STK39, STRA8, STX1A, STX7, STXBP4, SUPT6H, SYK, TACR1, TARDBP, TAS2R4, TBC1D13, TBC1D2B, TBC1D7, TBX6, TF, TFDP1, TGFB1, TGFB2, TK1, TLE2, TLL1, TLR4, TMEM33, TNFRSF18, TNNI3, TNRC6B, TREM2, TRIAP1, TRIM21, TRIM23, TRPC4, TRPV5, TSC1, TTBK1, TUBB2B, TUBB3, TXK, TYMS, UBE2I, UBE2R2, UGCG, UGT1A6, UGT2B28, UHRF1, UPF1, UPF3B, USP12, USP2, USP27X, UTF1, VDAC1, VEGFA, VEZF1, VIL1, VPS28, VPS4A, VPS4B, VTCN1, WDR77, WDR83, WNT3A, WNT5A, WWTR1, ZDHHC5, ZFAND2A, ZNF74, ZP3, ZSCAN1

Column: mmc5.xlsx-h_all_v2022_1_Hs_symbols-Unnamed_408
Genes (474): ABCB11, ABCC12, ABCG8, ABL1, ABRAXAS1, ACACB, ACSL5, ACTA2, ACVR1, ADRB3, AFF3, AHI1, AIM2, AIPL1, AKT2, ALKBH1, AMACR, ANAPC11, ANG, ANKFY1, ANXA2, APAF1, APH1B, APOC2, APOE, APOH, AR, ARAP3, ARF1, ARF4, ARL3, ASNS, ASTN2, ATF4, ATP1A3, ATP6V1H, AXL, BAMBI, BBS1, BCL11A, BCLAF1, BIRC2, BMP2, BMP4, BMP6, BMP8A, BOP1, BRAT1, BRPF3, BRSK1, C6orf120, CABP4, CACNA1G, CAMK1, CAMK2D, CAMK4, CASR, CAV1, CAV3, CBLN1, CCNB1IP1, CD19, CD44, CDC42EP4, CDH19, CEACAM6, CEP135, CHD7, CHP2, CILP, CKAP5, CLEC1B, CLOCK, CNTN2, COPS2, CRBN, CRCP, CTNNB1, CXCL10, DDIT3, DDIT4, DDN, DESI1, DHFR, DHRS7B, DHX37, DMAC2L, DOCK5, DPPA3, DTWD1, EEFSEC, EFEMP1, EIF2AK3, EIF5B, EOMES, EPHB2, ERAP1, ERC2, EXOSC4, EZR, FAP, FASTKD3, FBLN1, FHDC1, FKBP15, FLT1, FLT3, FLT4, FMO5, FOLR2, FOXD4, FOXO3, FSHB, FSTL4, FTH1, FYCO1, FYN, GAA, GAK, GAP43, GATB, GJB1, GLP2R, GNAT1, GPER1, GPR132, GRIN2A, GRN, GSC2, GSK3B, GTSE1, H2BC7, H3-4, HARS1, HCN2, HDAC1, HEY2, HEYL, HHEX, HIC2, HK3, HLA-DOB, HLA-DRB3, HMGCR, HOOK3, HOXA11, HOXA13, HOXD13, HPN, HRAS, HSF1, HSP90AB1, HTR2B, HYAL2, ID2, IDO1, IDS, IFNA17, IFNA4, IFNAR1, IFT80, IKBKG, IL12RB1, IL17RA, IL1B, IL1R1, IL4R, IL6, ILDR2, INPP4A, INPP5D, IQGAP2, ITGB1BP1, ITGB7, ITIH3, ITPR2, JMJD6, JMJD8, JUN, KCNC2, KCNE1, KCNN4, KCNQ5, KDM1A, KDM3A, KIF20B, KIF7, KIT, KLC2, KLHL12, KMT5C, KNG1, KRT81, KRT9, KRTAP7-1, LAPTM5, LAT2, LCK, LGALS4, LGI2, LHCGR, LIF, LIMD1, LIN7A, LRRC43, LRRTM1, LRSAM1, LTF, LUC7L2, LZTS2, MAGEA10, MAML2, MAP1A, MAP2K5, MAP7D1, MAPK12, MARCHF2, MCOLN1, MCTS1, MEN1, MFAP4, MFSD8, MIA2, MIB2, MKRN2, MLC1, MOV10, MRPL51, MSTN, MUL1, MUSTN1, MYCN, MYH13, MYLK3, MYO1A, MYOCD, MYOF, MYRIP, MZB1, NAGK, NBAS, NBR1, NDC1, NDUFB1, NEB, NF1, NGRN, NHERF1, NMNAT2, NOL10, NOTCH1, NPB, NPHP3, NPTX1, NR1H2, NRAS, NRCAM, NRP1, NTNG1, NUCKS1, NUGGC, NUP188, NUP62, OAS3, OR14J1, OR2AE1, OR2J1, OR2L8, OR5AL1, OR6P1, OR8B2, OR8U3, P2RY1, P2RY12, PAK2, PAWR, PBX3, PCDHB15, PCOLCE, PDE4D, PDX1, PFKFB1, PHF10, PHLDB2, PIEZO1, PIP4K2A, PLA2G10, PLA2G1B, PLA2G4A, PLCD4, PLEKHM2, PLN, PLOD1, PLXNB2, PLXNC1, PLXND1, POLE3, POLR2C, PPP1R9B, PRKAR2B, PRKCZ, PRKD3, PRKN, PRPF19, PSEN1, PSMC5, PSMG3, PTAFR, PTGIR, PTK2B, PTPN1, PTPN12, PTPN6, PUM1, PYGO2, R3HDM2, RAB11A, RAB35, RAB5A, RAC1, RALA, RAP1B, RAP1GDS1, RARA, RARG, RBFOX1, RBFOX2, RBM42, REST, RET, RFC1, RFPL1, RGS2, RHCG, RHOA, RIF1, RNF125, RNF144B, ROBO3, RORB, RPH3AL, RPP30, RPTOR, RRAS, RUFY1, RUSC1, S100A10, S100A8, SAMSN1, SCARB1, SCARB2, SCGB2A2, SCN1B, SCN3B, SDHB, SERPINA9, SERPINE1, SETD2, SETMAR, SF3B1, SFRP1, SHISA6, SIN3A, SIRT4, SIRT6, SKA2, SLC17A8, SLC25A42, SLC25A46, SLC30A3, SLC35A2, SLC44A4, SLC7A11, SLC9A1, SLC9A4, SLX1B, SMAD1, SMAD4, SMARCC2, SMYD3, SNAP25, SNCA, SNX1, SOCS3, SOD2, SOX10, SOX13, SOX8, SP3, SPINK4, SPTBN4, STAT5A, STIM1, STIM2, STOML2, STX4, SUPT6H, SWAP70, SYAP1, SYN1, SYNJ1, SYT3, TAF2, TAS2R16, TBC1D12, TCP11, TEK, TERF2IP, TFRC, TGFA, TGFB2, TGFB3, TGFBRAP1, THOC3, TLE3, TLL2, TMEM106B, TMEM119, TMEM150B, TMEM216, TMEM38A, TMEM38B, TMUB2, TNF, TNFRSF11A, TNFRSF13B, TNN, TNRC6C, TOMM22, TPRX1, TPT1, TRAT1, TRIM50, TRPV2, TSC2, TSHZ3, TSPOAP1, TUBB8, TUBGCP4, TXK, TYK2, TYR, UBASH3B, UGT1A9, ULBP2, UPF3A, UQCR10, USF3, USP10, USP31, USP50, VDAC2, VEGFC, VIP, VPS33A, WAS, WASHC2C, WASHC4, WDR1, WDR24, WDR77, WNT5A, WNT7A, YTHDF3, ZBTB20, ZDHHC17, ZDHHC7, ZFP69B, ZNF175, ZNF185, ZNF205, ZNF345, ZNRF1, ZNRF3

Column: mmc5.xlsx-h_all_v2022_1_Hs_symbols-Unnamed_409
Genes (470): ABCC8, ABCG2, ABHD6, ABL1, ACACA, ACADM, ACSL6, ACTB, ACVR1, ACVR2A, ADCY10, ADGRA2, ADGRL1, ADGRL2, ALDH18A1, ALDH1B1, ANAPC2, ANGPT1, ANXA3, AOAH, AP1S3, APBA1, APBB1, APOA2, APOC3, APP, AQP9, AR, ARG1, ARHGAP18, ARHGAP26, ARHGDIG, ARRB1, ARRB2, ASB15, ASIC2, ATG7, ATM, ATP2B1, ATP5F1E, ATP5PB, BAX, BBS2, BCAP31, BCL2L13, BECN1, BGLAP, BIRC2, BLM, BMP3, BMP5, BNIP3, BNIP3L, BRD4, BRF1, C1RL, C3, CA5A, CACNB2, CAMK2G, CAMTA2, CAPZA1, CARTPT, CASK, CASP2, CATSPERG, CBX4, CBX8, CCAR2, CCDC88A, CCL2, CCN3, CCNB2, CCT6A, CD19, CD47, CD84, CD86, CDC16, CDC42, CDON, CELF4, CFAP141, CHD8, CHMP2A, CHRNA10, CIC, CLASP1, CNR2, COL6A5, COXFA4, CRIM1, CROCC, CTDNEP1, CUL3, CUL4B, CYB5R1, CYP27C1, DCSTAMP, DCTPP1, DDX39B, DERL1, DGKZ, DHX16, DNAJB2, DNAJC13, DNAJC9, DRAXIN, DTL, DYNLT1, EDC4, EIF2AK4, EIF4A3, ERN1, F11R, FARP2, FASTKD2, FBXL15, FBXO33, FBXW7, FEN1, FIBCD1, FNBP1L, FOLR2, FOXC2, FOXD4L3, FOXI1, FOXO3, FOXO4, FRRS1L, FSHB, FUNDC2, FURIN, FXN, FYN, GABRQ, GAD1, GAPDH, GCLM, GCNT2, GDNF, GEN1, GFI1B, GGA2, GGT7, GID8, GIT1, GK2, GLI1, GNAT2, GOLGA8S, GPHRB, GRIN2B, GTPBP4, H3C7, HAS1, HCN3, HCRTR1, HERC5, HGF, HIF1A, HINFP, HIP1R, HLA-DPA1, HLA-DRB4, HMOX1, HOXA13, HOXA3, HPN, HPS1, HSD11B2, HSP90B1, HSPD1, HTR3E, HUS1, ID2, IFIT5, IFNA21, IFNA5, IFNAR2, IFNL1, IFT54, IGFN1, IGSF1, IGSF8, IL13, IL20, IL2RA, IL33, IL6, IL6R, INPP5A, INS, IREB2, IRX3, ISG20, ISL1, ITGB8, ITPR3, JADE1, KALRN, KAT2B, KAT8, KCNE4, KCNK17, KCNQ1, KIF1A, KIF1B, KIF3B, KLHL22, KNDC1, KRTAP8-1, LCOR, LCP1, LEP, LGALS9, LONP1, LRCH1, LRFN3, LRRC26, LRRTM3, LTK, M6PR, MAD2L1BP, MAGEA11, MAML1, MAP1B, MAP2K1, MAP2K6, MBOAT2, MEAF6, MET, METTL14, MFAP5, MFSD2B, MID1, MIF, MINAR1, MIOX, MORF4L2, MPZL1, MRPL13, MRPL30, MRPS17, MS4A1, MTURN, MTX1, MUL1, MYH11, MYO1C, MYOM1, NCBP1, NCCRP1, NCK1, NCK2, NDRG4, NDUFAF4, NDUFB2, NF2, NFKBID, NGF, NHERF1, NKX6-2, NLN, NME8, NOC4L, NOCT, NPEPPS, NPTX2, NR2F6, NR4A3, NRTN, NSG1, NUP210, OBSCN, OR10C1, OR10G6, OR2AK2, OR2J3, OR4F16, OR51F1, OR7E24, PAK3, PAK5, PAN3, PARD6A, PBOV1, PBRM1, PCDHB14, PCLO, PCSK9, PDCD11, PDGFRA, PDPN, PECR, PEG10, PFDN2, PFKFB2, PHOX2B, PICK1, PINK1, PITPNB, PKLR, PLA2G2A, PLCB1, PLCG1, PLCL2, PLIN5, PLOD2, PLSCR1, PLXND1, PNPO, POLR2D, PPP1R15A, PRAME, PRAMEF12, PRDM15, PRELID1, PREX2, PRKCD, PSEN2, PTCH1, PTGES, PTH, PTPN6, PTPN7, PUS7, RAB13, RAB4A, RABGAP1, RAC2, RALB, RARA, RARG, RARRES2, RARS2, RASD1, RBMX, RBP4, RBPJ, RBPMS2, RFC2, RGS1, RGS4, RGS5, RIGI, RNF144B, RNF169, RNF207, ROCK1, RP1, RPAP2, RPL10A, RPL27A, RPLP0, RPRD2, RPS27A, RRS1, S100A9, SAA1, SCAMP1, SCRIB, SDC2, SDHC, SEMA4C, SEMA6D, SERPINF1, SETD5, SFPQ, SFRP2, SH3YL1, SHISA6, SIK2, SIRT7, SLC11A1, SLC25A30, SLC2A9, SLC34A1, SLC6A3, SLC9A1, SLC9C2, SMAD6, SMAD7, SMAP2, SMARCD1, SMPD4, SMTNL1, SNF8, SP1, SPART, SPI1, SPIDR, SSH1, SSH2, STAT5B, STIMATE, STOX1, STXBP3, SVBP, SYNGAP1, SYP, SYPL2, TACR1, TAF1, TAF4, TANC2, TAS2R1, TBC1D10C, TBC1D32, TBKBP1, TBXA2R, TESK1, TGFBR1, TIGAR, TIPE3, TLE4, TLR3, TMED3, TMEM79, TMPRSS15, TMT1A, TNF, TNFSF11, TOPAZ1, TPR, TREM2, TRIM5, TRMT2B, TRPM5, TRPV2, TSSK2, TTBK1, TULP3, TYK2, TYSND1, UCN, UGCG, UGT1A10, UGT1A4, UIMC1, ULBP1, UMOD, UQCC2, URI1, USP18, USP8, UTP25, UTS2B, VLDLR, VPS35, VPS4B, VPS51, VSIR, VSNL1, WAS, WDR48, WEE2, WHRN, WNT3A, WNT5A, XK, XRCC3, YES1, ZBTB7B, ZNF117, ZNF208, ZNF385A, ZNF473, ZP4, ZYX

Column: mmc5.xlsx-h_all_v2022_1_Hs_symbols-Unnamed_410
Genes (479): ABCA3, ABCA4, ABCC3, ACHE, ACTA2, ACTN2, ADAM9, ADGRL3, ADIPOQ, AGK, AHNAK, AIFM1, ALOX5, ALPL, ALX1, AMFR, AMH, ANGPTL3, ANKRD39, ANPEP, AOAH, APBA2, APOA4, APOBEC3B, ARC, ARHGAP8, ARHGEF39, ARID1A, ARLN, ARSA, ATM, ATP23, ATP6V1H, AUP1, B3GAT1, B4GALT1, BAG6, BAK1, BAX, BBS4, BHLHE40, BICRAL, BIRC3, BMAL1, BMP4, BMP6, BOK, C3orf62, CACNB4, CAMK1D, CAMTA1, CAV3, CBX4, CCDC39, CCL3, CCNY, CDH24, CDHR2, CDHR4, CDK1, CDK19, CEACAM1, CELA2A, CENPS, CEP72, CFAP100, CHMP6, CHRNA6, CLCF1, CLDN1, CNOT12, CNOT2, CNOT9, COL3A1, CREB3L1, CREB3L3, CST7, CTIF, CTR9, CUL4A, CUL4B, CXCL12, CYB561D1, DAP3, DCLK1, DDR1, DDRGK1, DDX55, DEFB126, DENND5A, DIP2B, DIXDC1, DOK5, DROSHA, DYNAP, E2F6, EEF2K, EIF3L, ENPP1, EPS8L3, ERC1, ERF, ESYT1, EXO5, FARSA, FASLG, FBXO2, FCHSD2, FKBP3, FLNA, FLT3, FLT4, FMR1, FOXE1, FOXP3, FPR3, FRK, FTL, FTMT, FZD2, G6PD, GABARAPL1, GABRA5, GAD2, GADL1, GAP43, GEN1, GFOD1, GHSR, GJD2, GLE1, GLI2, GLTPD2, GNAZ, GOLGA8J, GOLGA8R, GOPC, GOSR1, GPR37, GRHL1, GRIN2B, GRIN2C, GRIP1, GTF3C5, H2AC4, H2BC9, H2BW2, HAMP, HAS2, HAVCR2, HCRTR2, HDAC1, HDAC7, HES5, HIVEP1, HLA-DPB1, HLA-DRB5, HMGCR, HOXA5, HOXB2, HPN, HSF1, HSF4, HSPA1A, HYAL1, HYAL2, ICAM1, ICOSLG, IFI27, IFNA6, IFNB1, IFNG, IFT74, IL10, IL15, IL1A, IL1B, IL36B, IL6ST, INA, INCENP, INPP5B, INPP5D, INPP5K, IQGAP1, IRF1, IRF3, IRX3, ISG15, ISL1, ITGA1, JAK2, JUN, KAT2B, KCNA1, KCNE1, KCNK13, KCNQ2, KDM2A, KIRREL1, KITLG, KL, KLK3, KPNB1, KRT82, KRT9, KRTAP11-1, L3MBTL1, LASP1, LATS2, LBR, LEP, LEPR, LIMK2, LSM4, LUC7L3, MAG, MAGEA12, MAGED1, MAML1, MAP1LC3A, MAP2, MAP2K2, MAP2K7, MAPK7, MAPK8IP2, MAPKAPK2, MAPT, MARVELD3, MED10, MEIOSIN, MINK1, MKKS, MMP11, MMP23B, MRGBP, MRPL27, MRPS27, MTCH1, MYO1C, MYO1D, NADSYN1, NAE1, NCOR1, NDFIP1, NDUFB3, NEDD4, NEFM, NEGR1, NEURL1, NEUROG3, NFASC, NFKB1, NHERF1, NINJ1, NKAP, NOD2, NPM1, NPY5R, NR0B2, NR1D1, NR2F2, NR3C2, NR4A1, NRG1, NSMF, NT5E, NTF3, NTN4, OCIAD1, OPRPN, OR14J1, OR2I1, OR2L3, OR4F5, OR7C2, OR8B4, OR9Q1, OTUD1, PATZ1, PCDHB13, PCDHB5, PCK1, PCM1, PCSK6, PCSK9, PDC, PDE7A, PDGFB, PENK, PFKL, PFN4, PGGT1B, PI16, PIDD1, PINK1, PISD, PIWIL3, PKD1L3, PKM, PLA2G4A, PLCB1, PLCG2, PLCZ1, PLEKHN1, PMM1, PMS2, POGZ, POLR2E, PPM1D, PRAMEF8, PRELID1, PRKAA1, PRKAR1B, PRKCG, PRMT1, PSEN1, PTBP3, PTGES, PTH1R, PTOV1, PTPRC, PURA, RAB27A, RAB38, RAD21L1, RAMP1, RAN, RARB, RBM15, RC3H2, RELB, RET, RFC3, RGS4, RHCG, RHOG, RIT2, RMP64, RNASEH2B, ROCK1, RPE65, RPF1, RPL5, RPS27A, RPS6KB1, RRP36, S100A14, SAV1, SCAF1, SCARF2, SCIN, SCN2A, SDC3, SDHD, SEC61A1, SELENOP, SELENOS, SEMA5B, SEMA6D, SETD3, SFRP1, SFRP5, SHC2, SHOC2, SIGIRR, SIGLEC10, SIGLEC16, SIRT1, SIRT7, SLC11A1, SLC12A2, SLC1A1, SLC20A1, SLC22A14, SLC39A14, SLC4A7, SLC6A17, SLC9A9, SLITRK3, SLN, SMAD3, SMAD7, SMARCD2, SMPX, SMURF1, SNCA, SOCS5, SOD2, SORL1, SOX7, SP3, SPN, SPO11, SPTBN4, SQOR, SQSTM1, SRRM4, STAT6, STAU2, STK32C, STOX1, STX8, SULT1A1, SUPT3H, SVBP, SYBU, SYNM, SYT1, TAF5, TAF7, TAS2R9, TBC1D15, TBXAS1, TECR, TESK1, TGFBR3, THBS1, THOC6, TIPRL, TLR4, TLR7, TMBIM6, TMEM109, TMEM14A, TMEM175, TMEM179B, TMX2, TOGARAM1, TOMM70, TP53, TP63, TRH, TRIM4, TRIM5, TRIM67, TRIM73, TRPA1, TRPC1, TSKU, TTBK1, TUBA3E, TUBB2B, TWIST1, TYROBP, UBE2S, UBR5, UCP1, UGT1A1, UGT1A8, UMOD, UMODL1, UNC5CL, USP17L2, USP35, USP6NL, UTP3, UTS2B, VAV2, VDAC1, VLDLR, WAC, WNT11, WNT4, WNT5A, XAB2, XKR8, XRCC6, YTHDF2, YWHAE, YWHAH, ZAP70, ZBED3, ZC3H7B, ZCCHC4, ZDHHC5, ZNF224, ZNF521, ZSCAN21

Column: mmc5.xlsx-h_all_v2022_1_Hs_symbols-Unnamed_411
Genes (469): ABCD1, ACAP2, ACVRL1, ADGRE2, ADIPOQ, AGPAT3, AHRR, AKIRIN1, AKIRIN2, ALK, ALOX5, AMBN, ANGPT1, ANTKMT, AP3B1, AP4E1, APBA3, APOL2, APP, AR, ARAP3, ARHGAP30, ARHGAP39, ARHGEF6, ARHGEF9, ARL6, ARSB, ASB10, ASPNAT, ATP11A, ATP6V0D1, ATP7A, AURKB, BCAS3, BCL2, BCL2L12, BCR, BID, BIRC5, BMI1, BMP5, BMP7, BOLL, BPGM, BRD4, BRSK1, BUB1, C5AR2, CAMK4, CAMSAP2, CATSPER4, CAV1, CBR1, CBX3, CCDC62, CCIN, CCL3, CCL5, CCNB1, CCNY, CCP110, CCT3, CD180, CD200, CD248, CD40, CD70, CD93, CDC73, CDH22, CDK12, CEACAM1, CENATAC, CERS2, CHEK1, CHORDC1, CHST11, CLASP2, CLEC5A, CLIC4, CLOCK, CNOT3, COA4, COIL, COL27A1, CSTF2T, CTR9, CUL4A, DAZAP2, DCDC2, DCLRE1B, DDIAS, DDX18, DEFB105A, DEFB132, DLG5, DNAJA1, DNAJB2, DOCK10, DPF2, DPM3, EML2, ENPP2, ENTPD4, EOMES, EPHA10, EPN3, ERG, ETNK2, EXOC1, EXOC4, EXOSC3, FAM111B, FAM209B, FANCM, FASLG, FASN, FBXL15, FBXO6, FEN1, FFAR3, FIGNL1, FKBP4, FLI1, FLT4, FMO1, FOXA2, FOXL1, FOXL2, FOXP1, FSCN1, FYN, GABARAPL1, GABRB2, GHSR, GJA10, GJC2, GLI3, GNB1, GOLGA8T, GPER1, GPHRB, GPR161, GPSM1, GRIN2D, GRM7, GSTO1, GTF2H2C, H2AB2, H2BC1, H2BC10, HAMP, HAS3, HAVCR2, HCAR2, HCN2, HDAC2, HDAC3, HERC6, HES1, HIF1A, HINFP, HLA-DQA1, HLA-E, HLF, HMGCR, HMGCS1, HNF1A, HOXA7, HOXB4, HP, HPRT1, HSPA1B, HTATSF1, ID3, IFI16, IFNA7, IFT52, IGF1, IHH, IL12A, IL16, IL1B, IL2RB, IL3RA, IL7, INPP5D, INPPL1, INTS13, IQCB1, IRF4, IRGM, IRS2, IRX1, ISG15, ISLR2, ITGA2, ITGA5, ITIH6, JCHAIN, JUP, KANK1, KAT2B, KCNA5, KCNH7, KCNK12, KCNK13, KCNK17, KCNQ3, KDM4A, KDR, KIF14, KIF23, KIF26B, KIF2A, KLF15, KRAS, KRT1, KRTAP19-1, KRTAP26-1, L1CAM, LEMD2, LEPR, LETM1, LGALS9, LHFPL4, LILRA4, LITAF, LLGL2, LRP2, LRTM1, MAGEB1, MAN1A1, MAP1B, MAP6, MAPK8, MASTL, MCAM, MGA, MIF, MKKS, MLPH, MMD, MME, MRPL57, MTMR2, MTMR9, MYO1E, MYO6, MYOCD, MYT1L, MZT1, NAB2, NDUFB4, NECTIN2, NEDD9, NEFL, NEIL1, NEURL1, NFE2L2, NGDN, NGF, NGFR, NLGN1, NLRP10, NME4, NOCT, NPHP4, NPPC, NR1H2, NR3C1, NR5A2, NRGN, NRROS, NTRK1, NTSR1, OR10C1, OR10H3, OR1B1, OR2A2, OR2A4, OR2M2, OR7A5, OR9Q2, OTUD7B, P4HA3, PAF1, PAK1, PAN3, PANK1, PANX1, PARD3, PARP9, PCDHB12, PCK2, PCM1, PCSK7, PDCD1LG2, PDCD2, PDCD5, PDE2A, PDE8A, PDGFRB, PDK3, PDLIM1, PEX7, PFKM, PFN4, PGC, PGLYRP1, PHF10, PIAS1, PLA2G5, PLA2G6, PLEKHG3, PLPP3, PMM2, PNPT1, PON1, PRAMEF17, PRAMEF8, PRAMEF9, PRKAA2, PRKAG3, PRKAR2B, PRKD1, PRKN, PRLR, PRND, PRODH2, PROX1, PRPF19, PRSS54, PSMD13, PTPN11, PTPN22, PTPRJ, PUM2, PYCARD, RAB1A, RAB27B, RAB3D, RAB6A, RAB7A, RABGEF1, RAN, RANBP3, RARA, RARG, RARRES2, RASA1, RBP3, RECK, REG1A, REG3A, RELA, REXO4, RFC4, RGCC, RGS7, RING1, RNF144B, RNF181, ROBO1, RPL10, RPS3, RTF1, RTN4, RUNX1, RWDD1, RXRA, SARM1, SCARF1, SELENOW, SEMA3B, SEMA5B, SFRP1, SFRP2, SH2D2A, SHISA6, SIPA1L3, SIRT6, SLAMF9, SLC1A2, SLC22A5, SLC30A6, SLC37A4, SLC39A1, SLC4A10, SLC4A8, SLC9A4, SLITRK2, SMARCD3, SMPD3, SNX33, SOD1, SOX9, SPG7, SPRED2, SPTA1, SPTBN5, STAMBPL1, STAT3, STK11, SULT2A1, SUN1, SUZ12, SYNJ1, SYT4, TAF6, TARBP2, TAS2R8, TCAP, TENM4, TENT4B, TF, TFCP2L1, TGFB1, TGM1, TGOLN2, THPO, TIPE2, TLR8, TMEM203, TMEM43, TNN, TNRC6B, TOGARAM1, TOMM70, TP73, TPCN1, TRAF6, TRIM25, TRIM46, TRIM58, TRPA1, TRPC3, TTC5, TTF2, TUBB6, UBA3, UBQLN1, UCN, UCP2, UFL1, UGT1A3, UGT1A7, UGT2A2, UNC80, USP15, USP17L2, VASP, VDAC2, VMA22, VPS33A, VPS4A, VXN, WASHC4, WNT11, XRCC5, ZAP70, ZCCHC4, ZFAND1, ZMYND8, ZNF207, ZNF225, ZNF451, ZNF541, ZNF830

Column: mmc5.xlsx-h_all_v2022_1_Hs_symbols-Unnamed_412
Genes (475): ABCC1, ABCC8, ACADM, ACSL1, ACTN1, ACTN3, ADGRL3, ADIPOR1, AGRN, AHCYL1, AKAP5, AKR1B1, AKT1, ALK, ALKAL2, ALOX12B, ALX3, AMBRA1, AMIGO2, ANGPT2, APPL1, ARAP1, ARHGAP19, ASB4, ASIC2, ATG9B, ATP5PB, ATP6V0C, ATP6V1D, ATP6V1G1, ATP7A, ATP8A2, BABAM2, BAD, BAG3, BAIAP3, BAMBI, BAX, BBS2, BCL2L1, BCL6, BCR, BIN1, BMP6, BMP8B, CAD, CALB1, CALHM5, CALM1, CAMK2D, CASP4, CAT, CAV3, CBL, CBLIF, CBR3, CCDC88C, CCL19, CCL8, CCNB1, CCRL2, CD276, CD33, CD40LG, CD47, CD55, CD5L, CD74, CDC42, CDK20, CDK5R1, CDK5RAP2, CENATAC, CHD5, CHMP3, CHRFAM7A, CINP, CLASP2, CLEC4D, CLIC5, CNOT10, COQ2, CPLANE2, CPSF7, CRB3, CUL2, CX3CL1, CXCR5, CXXC5, DBNL, DDX46, DEF8, DEFB106A, DEPTOR, DISP3, DKK4, DNAAF3, DNAJC2, DOC2B, DPY19L2, DSN1, DYNLT2B, ECSIT, EEA1, EFEMP1, EID1, EMC2, ENPP1, ENPP3, EOMES, ERCC6L2, ESPL1, ESR1, EXOC2, EYS, FASTKD3, FBXO38, FBXO7, FBXW7, FCAMR, FCN3, FER, FFAR2, FGD2, FJX1, FLT1, FMR1, FOS, FOXE3, FOXL2, FTH1, FZD7, FZR1, GAS6, GIPR, GJA1, GLI1, GNB2, GOLGA8K, GRSF1, GSTO1, GTF2H2C_2, H2AB1, H4C1, HAMP, HAND1, HAPLN2, HAUS5, HDAC9, HECTD3, HES1, HES7, HGS, HLA-DQA2, HLA-F, HMGB1, HMGCS1, HMGCS2, HNF1B, HNRNPU, HOXA13, HOXB5, HSBP1, HSPA1A, HSPA5, HTR2A, ID4, IER3IP1, IFNA8, IFNG, IFT140, IGBP1, IL12B, IL17A, IL1A, IL1R1, IL2RG, IL6ST, IL7R, ING5, INPPL1, INTS12, IQGAP1, IRAK1, IRF7, ISL1, ITGA5, ITGA7, JAK1, JPH1, KCNA1, KCNB1, KCNE1, KCNJ10, KCNK12, KCNS1, KCTD16, KCTD17, KDM2B, KHDC4, KIF11, KIF2B, KIF4A, KISS1, KLRK1, KPNA6, KRT83, KRTAP13-2, LACRT, LAG3, LAPTM5, LEP, LFNG, LIFR, LLGL1, LOXL1, LPIN1, LRP12, LRRC26, LRTOMT, LTF, LYN, LZTS2, MACF1, MAGEB2, MAP1A, MAP1LC3A, MAP2, MAP3K10, MAPT, MAS1, MBD5, MCCC2, MDK, MEIOSIN, METAP1, METRN, METTL14, METTL4, MFSD8, MIS12, MIXL1, MKRN2, MMP2, MRPL18, MT1HL1, MTDH, MYO5A, MYO7A, N4BP1, NABP1, NANOS2, NCSTN, NDUFB5, NECTIN3, NEDD4L, NELFB, NEXN, NF1, NFKBIA, NFKBIZ, NOL3, NOS1, NPC1, NPR1, NPY, NR3C1, NTF3, NTRK1, NTRK2, OR10H1, OR10H2, OR1S1, OR2I1, OR2T33, OR4K1, OR6N2, OR7C1, P2RX1, PAK2, PANK4, PAX2, PBRM1, PCDHB11, PCNA, PCSK1N, PCSK9, PDE9A, PGAM1, PHAX, PHF8, PI16, PIGA, PIK3R5, PISD, PKD2L1, PKDCC, PLCB1, PLCB2, PLEKHA6, PLEKHG5, PLK1, PLSCR5, PLXND1, PNPT1, POGZ, POLE3, POLR2F, PPARG, PPIP5K2, PPP1R11, PRAMEF17, PRKCQ, PRKD2, PRNP, PRPS1, PSMF1, PTCH1, PTN, PTPRS, RAB27A, RAB37, RAB4B, RAB5A, RAC2, RANGRF, RARRES2, RASAL3, RASIP1, RB1, RBM24, RBM3, RBMY1B, RC3H2, REG1B, RELN, RET, RFC5, RGMA, RGS10, RHOA, RILPL1, RIPK1, RND2, ROBO2, RPL13, RPL22, RPL24, RPS6KA5, RUNX3, RXRB, SCRIB, SEC22B, SEMA3F, SERP1, SERPINB9, SETD3, SF3A2, SFRP4, SH3GL1, SH3KBP1, SH3RF3, SIRT1, SIT1, SKA1, SLC16A3, SLC17A8, SLC1A3, SLC25A20, SLC25A30, SLC2A4, SLC39A3, SLC4A5, SLC9A9, SLN, SMARCE1, SMG1, SNCA, SNRNP25, SNX3, SOCS1, SOCS5, SOX8, SPAST, SPATA31A6, SPDYA, SPG11, SPI1, SPINK5, SRC, SRD5A1, SREBF1, SS18L1, ST6GALNAC6, STOML2, STS, STXBP3, SUPT3H, SYAP1, SYBU, SYCE3, SYT5, TAF7, TARDBP, TAS2R7, TBC1D7, TBK1, TBX21, TDRD12, TENM4, TFAP2B, TGFB2, TGIF2, TGM2, THBS1, TIAM2, TIMELESS, TLR3, TMEM53, TMSB10, TNFSF11, TNPO3, TP53INP1, TPR, TRAM1, TRAPPC10, TRIM21, TRIM5, TRIM74, TRPC4, TRPM2, TRPV4, TSG101, TSLP, TSR2, TUT4, TUT7, TXN2, TYSND1, UBA5, UBE2J1, UBE2S, UBR2, UCHL5, UCP3, UGT1A6, UHRF1, UNC80, UPF1, USP36, USP47, VAC14, VCL, VDAC3, VN1R2, VPS26A, VRK2, VTCN1, WDR1, WNT5A, WWC1, XKR8, XRCC5, XRN1, YTHDF2, YWHAG, YY1, ZBTB7B, ZFYVE19, ZIM2, ZNF226, ZNF500, ZNF692, ZNF804A, ZYX
